Paper: PMC12694905
Source: Rummagene, which extracts columns of genes from supplementary tables. Genes are given as human symbols even where the study used another organism, and not in the table's order.

Column: TASN_17_2600157.nxml-Table_1-Gene
Genes (13): HAS2, CEMIP, GFAP, HYAL1, HAS1, CEMIP2, IL6, MBP, GAPDH, HYAL3, HAS3, OLIG2, HYAL2
